Paper: PMC8252845 (part 2 of 57)
Gene lists read by software from the paper's tables and supplementary files (Rummagene). Names were converted to human gene symbols, whatever the organism studied; row order is not kept.

Column: mmc5.xlsx-TotalGO-Unnamed_11
Caption: Multimedia component 5
Genes (1031): NAV3, EZH2, DNMT1, MFAP4, GRB2, ILK, COPS8, FRAT1, PTPN11, CASP3, PAK2, G6PC1, APC, PIK3CA, IGFBP5, LIF, SLC6A4, CD151, AKT1, KDM6B, PCGF2, GNAI1, HOXA1, PSME3, SPHK1, PTGS2, CDK1, FOXF2, GJA1, AHR, EIF2S3, PODXL, FRZB, PPP2R2A, GRIA2, SIRT6, MXI1, FASLG, MAP3K5, IL12RB2, SCAI, MMP3, TSHZ3, FOS, PSMD10, YWHAG, EXOSC2, FGFR2, SIX2, OSBPL6, MIF, SEC24D, FAF1, VPS18, GNAI3, RASGRP1, BMP2, ATG5, WT1, PADI2, SH2B1, IL17A, HSPA8, GSR, ITGB1, OTUD7B, SMO, DMD, STUB1, ATF6, TCF3, SDC1, PAX6, BIRC7, SERPINB9, RDX, ITGB3, RAC1, CYLD, GALNT7, KIF23, CTHRC1, SP1, CLTC, TRAF6, OLR1, P2RX5, GATA3, PTPN2, SYK, SMAD5, ATP5F1B, MEF2A, RAB10, AR, IFNB1, PGR, TLR4, ARHGDIB, PRKCZ, MBD2, CEP41, USF2, KIF26B, NCSTN, SMARCA4, HMOX1, PCBP2, ANG, TIAM1, DUSP1, ABCA1, DKK1, PEBP1, TNFRSF12A, NDST1, KDM5B, ANLN, HOXD8, IL6, FGFR3, CDC27, HMGB2, IL13, DKK3, PBX1, DAXX, NID1, EPAS1, RBL1, NPC1, MCL1, FBXO31, PSMA3, NMI, TRIM71, RAD21, IL18, CCL2, PIK3C2A, CYP7B1, LEFTY1, HOXA5, GREM1, NR4A3, DICER1, JAK3, BDNF, SDCBP, JCHAIN, RRAS, KCNN4, GPD1L, SMAD3, MYH2, CCDC88A, TCF21, GPC3, PRKG1, TIMP1, SLIT3, CLDN1, MAPK13, CEBPB, STAT3, RXRA, EEF2K, NFIB, HAS2, PRKAR1A, TBPL1, RAB5A, PRDM1, ABCG2, DLL4, CEACAM6, IGF1, PPARGC1A, CCL20, PPP1R13B, MDM4, FLI1, TSG101, JAK1, TP53INP1, COPS6, ICAM1, GMNN, AMOT, SAMHD1, CNR1, MMP16, MASTL, HOXB5, ADAM10, BTG2, CACNB3, MAGI2, DNMT3B, USP14, TRAF2, SMAD4, GNAI2, APOE, TYMS, MEF2C, CLU, DOCK5, IKBKE, SALL4, NR1H4, SLC6A6, SLC2A1, GPRC5A, CYP2U1, FGFR1, PLAUR, ARID1A, BNIP3L, HOXC13, INPP5D, HDAC2, VPS4B, ERCC8, CHRM1, FGF2, ELF4, DAB2, JARID2, STK11, ANO1, NANOG, GAPDH, IRF5, ELF5, SHC1, RDH10, COL5A3, PIM1, GRM7, CDKN2A, MAP2K1, PLK1, PDGFRB, POLE3, PLXNC1, TP53, BMPR1B, AIP, RBBP4, GNG13, NF1, TF, COL5A2, CDC42, VCL, DVL1, CCL5, PPM1A, SOCS3, RHEB, RAB15, KDM4B, ACTB, NAMPT, CXCR2, YAP1, JUN, JUND, PLOD3, XRCC5, CCR6, PRKAB1, NR0B1, TCF7, ATF3, DPYSL2, DNMT3A, HDAC4, HMGCR, PIAS1, CAPRIN1, ROBO1, LGALS1, SULT2A1, SLC1A1, NRAS, BRCA2, SOD2, PROX1, SFPQ, CHUK, LGALS9, CDC25A, BCL2, IL4, HOXA7, FBN2, PKIA, ARID4B, HMGXB4, DERL1, PDE4B, ATM, MEN1, CARM1, UBE2N, RFX6, RET, NCOA1, NCAN, SLC2A4, STAT1, IL33R, NCAPG, CSF1, PIK3R1, ANAPC1, STMN1, ATAD2, EGLN3, SKI, AGPAT2, MYCN, PKD2, IKBKB, CYP8B1, NRP2, SNCA, IRS1, PRDX3, SNAI2, BCL6, REL, DUSP2, RASA1, MRE11, TBK1, ASZ1, MGMT, VIM, KLF15, MAPK8, HMGB1, ECM1, GADD45A, GPD1, INPP5F, GDNF, SRSF1, FOXP3, POLD1, HPSE, CDC7, NFKBIB, MAPK1, TNFSF10, SPDEF, LAMC1, CPT1A, ITPR1, FOXG1, MAPK3, WEE1, DEFB4A, IL6R, RBP2, RAB12, GPNMB, BCL2L2, BIRC5, ACSL4, MZF1, PALS1, SOCS2, AXIN2, RB1CC1, UBA7, L1CAM, KDR, FOXM1, CCNA1, NOTCH3, CDKN2B, RPS6KA4, FGF7, FSCN1, FGG, CDK2, ZFP36, CCR1, PLAU, ATG7, IL17RB, ANXA2, RPS7, PDIA3, JAG1, TERF1, ERBIN, TTF1, BCL2L1, SH3GL2, YY1, PDCD4, KRAS, SIRT1, COL1A2, TXNIP, CAB39, PXDN, IRF4, EP300, TRAK1, NOS3, CCL7, CLDN18, RHOA, NKX3-1, IRF1, TNFRSF11A, CPEB2, DTL, CASR, S1PR1, CCN5, HIF1A, GRN, ACVR1C, BMPR2, HDAC8, NCOA3, FGA, FOXO3, PTPN14, LPL, SPRY4, HNF4A, CPEB3, APOB, SCARB1, PPARG, FGF8, SYT1, LRP1, CASP8, PIK3R3, TGM2, ITGA9, SIVA1, TGFBR3, GRB10, TRADD, SMAD2, BAX, LIN28A, PURA, LOXL2, TNFAIP1, ACLY, PAK1, BCL2L11, PON1, RUNX3, HNRNPU, FBN1, KDM4A, NR3C1, BID, MAP3K8, RNASEL, ATG16L1, STK40, VMP1, RORA, PIK3CD, FLOT2, AURKB, HK2, LTF, KEAP1, ETS2, ETS1, CTNNB1, IL12A, SLC5A5, TFPI2, ADCY9, WWC1, PAX3, S100B, CSF1R, EGF, SKP2, PITX1, CDKN1B, FOXO1, DYRK2, FOXN3, KLF11, ANGPTL4, PTPRO, DOCK7, IDH1, NFKBIA, DNM1L, ADAR, PER1, CDK2AP1, CPD, WNT1, HMGA2, DDR1, RIN2, CD226, MMP9, ITGA6, BASP1, ATP4A, TIMP3, HOXB7, ARPC3, APOC3, FGB, NODAL, STAT5B, BMI1, HSPG2, BNIP3, HES1, ITCH, TGFB3, COL1A1, RORC, MAOA, BCL3, LOXL4, IRF7, RAD52, TICAM2, ZAP70, ARHGEF19, AGTR1, SPP1, CHGA, SUZ12, MAP3K7, VCAN, MBNL2, CXCR4, CD40, DDIT4, PRKAA1, CDKN2C, CORO1A, ESR1, CREB5, AGO2, CCNA2, CCNE1, ATR, FOXA1, CCND1, HRAS, SRF, NNAT, CBX7, GPS1, TNF, CAMK2G, XBP1, CASP7, AKT3, FOSL1, TRIM11, ABCB11, TBX21, GFRA3, SSRP1, MICA, CDX2, S100A9, ICOSLG, PRKD1, PTK2, PRDX1, MSH2, SOX2, VDAC1, FASN, NEFL, LEF1, SRC, NKD1, IFNG, ATXN1, DEFB1, ULK1, CDK6, DUSP10, NR2E1, CCNB1, RAB1A, TP73, XIAP, ADCY6, STAT5A, LOX, MMP24, PCK1, HIPK3, DAPK2, CREB1, CACNA1C, POR, MSH3, PHLPP1, MEF2D, NOTCH1, SOX4, NR4A2, PRKDC, ID2, ATG4D, KAT2B, E2F1, PHC2, PRKCB, CAPNS1, LIN28B, MECP2, EYA1, POU4F2, MAP3K10, GLI1, IL1B, RHOC, GLUL, FBXW7, JADE1, LAMP1, SFRP1, DLC1, CTNNBIP1, SPAG9, PIK3CB, DRD1, BCL10, STK4, EIF3J, CDH2, POU5F1, KLHL20, ANXA1, KIT, SLC6A3, TRIM68, SFRP2, PKD1, NTRK2, DHFR, KREMEN2, CCN2, RUNX2, ACKR3, REST, HECW2, TWIST1, NOTCH2, APP, HDAC6, OLFM4, CADM1, DIMT1, SPRED1, SPARC, TREM2, CD44, PARD6A, KDM2B, PLS1, KPNA4, EIF2S1, RAB24, NCOR1, LAMC2, PTPN1, CXCL8, ARNT, HOXC8, MMP15, COL5A1, IGFBP2, TGFB2, PSAP, FMOD, OTUB1, VLDLR, MNT, PRKCD, UBE2I, TAB2, ZIC3, LHCGR, IRAK1, NUMB, TLR2, IL10RA, DLL1, EDN1, TLE4, TERT, SMC1A, CDH5, N4BP1, HNRNPK, CCL22, ZNRF3, SELE, INPP4A, MALT1, CPEB4, HIPK1, BECN1, LDLR, TRIM8, GSK3B, SIRT2, FMR1, ANK3, BGLAP, ARL6IP5, BCL11A, CAV1, SPI1, PIK3C2B, ATG2B, IQGAP1, MMP7, OXTR, TAX1BP1, EGR2, MYLK, CBLB, USP18, YBX1, NTN4, MYC, MAPK7, KCNH1, BMP7, MET, TET1, STX1A, TP53BP2, ERBB4, INPP4B, COX18, KLF2, BMAL1, NOX4, FCGR2B, CYP11B2, PTCH1, WNT10A, SEMA4D, HPGD, SSX2IP, ADAM9, EEF1A2, PIAS3, RAD50, CRTC1, MMP2, E2F3, FOXP1, GLI3, NKIRAS2, AKT2, VHL, FXN, RB1, DGUOK, TRIP13, ARHGEF2, SDC4, TCF7L1, STOML2, CRKL, PIKFYVE, RHOB, MATR3, FAS, TNFSF11, PTGER4, LATS2, SNAI1, RUNX1, CTCF, DDAH1, CDK16, RRAS2, COL3A1, CPEB1, IGFBP3, MTOR, ERBB2, RARB, CD22, IGF2, HNRNPD, TGFBR1, MYD88, JUNB, CBL, PPIB, PRKCE, ELMO2, CYP7A1, VAMP2, KLB, TICAM1, HNRNPA1, RELA, FZD6, CYBB, ADRB1, NFKB1, CAMK2D, PDGFA, ACVR1B, BCL2L10, TFPI, HDAC1, CDKN1A, BRCA1, RPS6KB1, SOD1, UCP2, LAMTOR5, WNT7A, NBN, UBE2A, HTR2C, GDF5, KLF4, EGFR, SERPINE1, SLC2A3, MFN2, IL10, IGF2BP3, RAF1, TRIB2, TGFA, FZD5, APOA5, RNF2, LEFTY2, WNT4, LSP1, NTRK3, PPM1D, LRIG1, CD93, RGS2, CXCL10, TRIM24, PAM, ANK2, NR5A2, LRP6, WASF3, PDGFB, MMP11, ROCK1, PTK2B, CTBP1, CENPF, CDK4, FLOT1, TRIB3, ENG, RPL11, STAT6, FURIN, ATF4, CCND2, PIK3R2, IGF2BP1, TACC3, SMURF1, SREBF1, PPIF, PTEN, KDM3A, HECTD2, PPP1CC, MMP14, DOCK1, CEMIP2, BMPR1A, SPRY2, TDG, NLRC5, EHD2, SNAP25, EN2, FADD, FEN1, SLC1A2, CCL1, PPP2R1B, TPM1, RBL2, MLH1, ERBB3, TCL1A, MTA1, S100A8, TP63, MAPK14, NOD2, MUC1, ABL1, ITGB8, TUSC2, ING4, LIMK1, MT-CO2, NR1H3, BMP1, PLXNB1, ISCU, RAP1B, MEOX2, BCL9, BIK, SMAD1, INPP5J, DOCK4, LIN7C, THBS1, RAPGEF2, EGLN1, EPHA2, SOX9, SLC7A5, MYH9, TFAP2A, TGFBR2, ELN, TRPS1, VEGFA, PRKACB, COL4A1, ZEB2, TAB1, CDC34, BMP6, MEIS1, COL4A2, CSNK1A1, MDM2, RICTOR, TGFB1, METTL3, TNFRSF10B, WNT3A, KIDINS220, INHBB, TNS1, GATA6, LGR4, FOXC1, SOCS1, CLOCK, CDH1, MTA2, SPRY1, COMMD1, ITGA5, CXCL12, RAP2A, VAC14, TNFAIP3, TLR3, MSH6, CHD4, SOCS4, PDGFRA, RPTOR, CYP19A1, FZD7, TXN2, MYB, IRS2, MAF, MMP1, CACNB2, ACVR1, JAK2, IGF1R, CCNT1, CCN1, TLR7, BACE1, ABCC2, DOCK3, UBE2C, P4HB, PLAT, PIK3CG, PSIP1, PRKCH, SMAD7, SMARCC1, HLA-G, PAX8, ELAVL1, ARL2, PPARA, PGRMC1, GCM1, HSPA4, TRAF3, TAF10, HBP1, MAP2K7, RAB27A, NCAM1

Column: mmc5.xlsx-TotalGO-Unnamed_12
Caption: Multimedia component 5
Genes (1036): RAB15, GFRA3, JUN, APP, ELF4, IL4, CYP7A1, RBBP4, RUNX2, CCN1, GRIA2, BCL2L11, MSH3, MMP15, MNT, PAK1, TWIST1, CACNA1C, ARNT, CDKN2A, SOX4, VDAC1, TNFAIP3, MAPK1, TBX21, IRS1, POU5F1, RUNX1, COL5A3, TET1, NSD3, DUSP1, PMEPA1, EIF2S1, FOXN3, SFPQ, SRC, BMP7, PSMA3, DKK1, ICOSLG, CXCL8, MAD2L1, NR4A3, MEOX2, AGTR1, SLC6A3, CCNA2, BRPF3, SERPINH1, ACTR2, PGRMC1, GRB2, BCL2L10, SIVA1, NCOA1, CDH2, PRKACB, PTK2, POU4F2, FZD7, MAP3K8, HMGB2, TRADD, MAP2K1, NFYC, SMARCA4, SHC1, CBL, XBP1, FOXC1, ROCK1, CHEK1, TICAM2, LEF1, TRAF4, BCL6, G6PC1, ABCA1, SRF, IGF2BP3, IMPDH2, AR, SFRP1, NRP2, SNAI3, NODAL, NOTCH1, MTDH, DUSP2, RAB14, IL17RB, TXN2, JUND, CTNNBIP1, TLR2, SP1, ESR1, HIPK1, JAK2, EIF2S3, ARID2, IMPA1, FOXO1, ATG4D, TIMP1, VAMP2, HSPA1B, PIAS1, NKIRAS2, PSMD10, CSNK1A1, JAK3, LEFTY2, EP300, SOX9, RNF2, SLIT3, ANK2, CBX4, KDM3A, PIK3R3, STAT1, PIM1, NID1, CEMIP, IL6, FOXP3, RGS2, KREMEN2, HMGA2, SIRT1, FGFR1, SMAD4, NOD2, OLFM4, PAX8, SIRT2, ENG, MMP16, KDM6B, STK4, VAV3, DNMT3B, TGFBR3, NTN4, ASZ1, HOXA5, COL4A2, LEFTY1, CCNT1, NR3C1, ITGB1, CCL5, GJA1, IL18, CD24, MAF, SYT1, CASP8AP2, HSPG2, HNRNPU, BCL2, NR1H3, SNAI1, RICTOR, PIK3CG, NAMPT, JAG1, PPIF, ZFPM2, KDM4A, PSAP, CDK16, CDKN1B, RHEB, BASP1, CDC25A, EGLN3, CDK4, GRM7, SET, WNT3A, FKBP1B, WT1, PRMT5, PIK3C2A, GMNN, NMI, APOC3, TBK1, CHRM1, CDK2, TIMP2, STUB1, INPP5F, IL11, ANXA2, DOCK1, BTG1, RAB12, ERBB4, FOXA1, WNT7A, XIAP, GSK3B, PSME3, TBPL1, CORO1A, CTHRC1, DLL1, BRCA1, MYLK, BMPR1A, PBX2, CBLB, USP13, NPC1, FBN2, IGFBP3, HDAC2, ARPC3, EGLN1, GPM6B, NRAS, ARL2, RAB23, MMP14, DIO1, TERT, GLI3, KEAP1, RAF1, NR1H4, PPP2R2A, AGPAT2, AMFR, EGF, CCL22, NR4A2, LHCGR, NLK, CHGA, ESR2, CCNE1, GABARAPL1, YY1, VCAN, TFF1, RASA1, TP53, GLUL, SPP1, CDC14A, CTBP1, PLXNB1, NKD1, PRKG1, SOX6, RCOR1, PDIA3, BTG2, RBBP8, PCNA, ITCH, FOXO3, P2RX5, CD226, TGFB1, TERF1, MITF, RPS6KB1, NFKB1, FOXO4, IL10, DVL1, SLCO1B1, TRIP13, NR2E1, BMF, G3BP2, NFKBIA, DHFR, LGALS9, FZD5, NCOR2, MEN1, LAMC1, ITPR1, EHD2, CREB1, ATF3, RTN4, FGFR3, SALL4, ACVR1, KCNH2, CAMK2G, PAM, HK2, BCL9, NBN, CAV1, TIAM1, PTPRO, FURIN, STK11, NTRK2, HOXC8, NLRC5, VCL, TSG101, TREM2, USF2, IFNGR1, GATA3, MYH2, CA2, FGF7, ABCG2, CBX7, CSF1R, UBE2I, EFEMP2, YES1, TRIB3, CD22, SETDB1, LIN28B, LAMP1, PDGFB, HIF3A, REL, IGF2BP1, RRAS, BMP6, AHR, NFATC3, ADRB1, TNF, RBL2, CLCN3, S100B, PICALM, PTK2B, MSH2, NNAT, DYRK1A, S100A9, MAZ, EEF2K, CCNA1, RB1, RXRA, BECN1, DTL, SDC4, CLTC, REST, ARPC5, CLDN1, CD44, FGF2, TFRC, KDM4B, MMP2, ATG7, MEF2C, FADD, TP53BP2, STAT5A, PTPN11, NUMB, ERN1, ADCY9, CAPRIN1, ITGA9, S1PR1, CASP8, JADE1, ID2, MIF, SYK, ILK, NKX3-1, RAC1, HIF1AN, SPDEF, WNT10A, FBN1, TRAF6, VAC14, MALT1, ARL5A, SDCBP, STAT5B, RNF43, TFAM, DNMT1, REV1, NTF3, LIN28A, MT-CO2, RAD21, MSMO1, APOB, LIF, MCM2, MAP3K10, SPRY2, MASTL, COMMD1, PEA15, TNFRSF11A, IL34, NCSTN, MSH6, ADCY6, DYRK2, SNAI2, HES1, PPARGC1A, MYL9, XRCC2, PPIB, ANAPC16, FOXF2, CCL1, CCND2, RECK, FOS, NOX4, CCNE2, PIK3R1, SETD2, NOTCH3, STAT3, VHL, CLDN18, EED, TNFRSF10B, ADAM10, AQP4, FAS, BCL2L1, CALCR, BRCA2, LAMTOR5, SMAD1, SPRED2, TFPI, ATR, ATG4A, PTEN, BAX, RET, SMARCC1, NR0B1, LGALS1, DACT3, IRF4, YAP1, FEN1, ATXN1, LOXL2, SELE, IFNG, PTPN9, BID, WNT4, GREM1, WWP1, CPEB1, CTNND1, XRCC5, TFPI2, CASR, POSTN, MAPK13, EEF1A2, LGR4, MAPK3, PRKCZ, PALD1, THBS1, TLR4, MMP7, KLF15, CD93, GAPDH, MLH1, PDGFA, TICAM1, KSR1, SOCS4, CDKN1A, ZAP70, MFN2, PCBP2, IL25, CHUK, IGFBP2, GLI1, RARB, RUNX3, PTHLH, PRKCB, ATG2B, TGFB2, INSIG1, AIP, CPEB3, RYR3, CXCL12, LOX, PLXNC1, TGIF2, PTX3, PDCD10, TP63, SERPINE1, GNAI1, PAX6, DOCK5, TLR3, RELA, NFKBIB, CXCR2, PITX1, KLF4, DEFB1, PTGS2, SMAD7, UBE2C, PIK3R2, BTK, SULT2A1, PPM1A, UCP2, ALCAM, GRN, JCHAIN, KDR, RPTOR, VPS18, BNIP3, CCNB1, TAF9B, CDC42, TTF1, BCL3, RAPGEF2, AGO1, FBXW7, MTA2, HNF4A, CEP41, WWC1, HMGCR, ITGA5, PDGFRB, ABCC2, HOXB8, ADAR, BBC3, EIF4G1, FOXJ3, ABCC1, PRKDC, CDK6, HDAC1, BIRC7, CCR1, PPARG, SMURF1, COL1A1, TNFSF10, TGFBR2, NOTCH2, MYCN, EYA1, MEF2D, STX1A, PKD1, ELF5, ERBB2, ACVR1C, MAGI2, FASN, ACLY, SFRP2, PTP4A3, CYLD, CCL7, CRKL, RDH10, MTTP, MBNL3, TCF21, SIRT6, TBXT, HTR1B, FGB, RCAN1, DAPK1, MDM2, TRAF3, AIFM3, AMOT, TAB1, CCND1, FGFR2, NTRK3, SMAD2, MET, EXOSC2, STC2, CERS2, IRF5, RERE, SAP30L, SOCS1, MTOR, AGO2, IRF1, BMP1, USP18, RHOB, SKI, TRAF2, BIRC5, TACSTD2, ARL6IP5, SOX5, HNRNPA1, ICAM1, TGFBR1, IL33R, GDNF, CUL5, KRAS, SNCA, CAPNS1, FGF8, COL5A1, ACTB, TNKS2, JUNB, TNFSF13, COTL1, RNASEL, NPNT, ANG, COL1A2, HBP1, SNAP25, PRDX3, DOCK4, ELMO2, JMY, EPHA2, CYP2U1, PHC2, SLC1A2, TNS1, DEFB4A, TCF12, DAPK2, SUFU, PDE4B, LDHA, ATG5, ATG12, TAB3, E2F2, WNT1, MMP3, CCNG2, DDAH1, DRD1, LOXL4, PPP2R1B, MTHFR, DICER1, HMGA1, RIN2, RFX6, E2F1, ERCC8, PRKCD, TNFAIP1, COL4A1, HTR2C, GRSF1, SERPINB9, SCARB1, BUB1, GNAI2, PIKFYVE, PIAS3, CCL2, BAMBI, TAF10, CACNB2, TCF7L1, PPM1D, EGR2, ARHGDIB, ECM1, CYP7B1, CYP19A1, KLF2, ISCU, PROP1, DLC1, VLDLR, HIF1A, IRS2, STAT6, HMGXB4, BSG, CD274, INPP4A, IL13, ANLN, CDC34, METTL3, MAPK14, PRDX1, PIK3CB, TFAP2A, PRKD1, USP14, PRKCH, PPP1CC, DPYD, DMAC2L, ABL1, SMO, AKT1, PRKAR1A, SIX2, CCN2, CACNB3, IQGAP1, RAB5A, CSF1, NF1, SOX2, LPL, CCR6, ARID3A, RAP2A, GADD45A, IL12A, KIT, CAB39, FCGR2B, PPARA, TOPORS, ATG4B, RAB11FIP2, CD151, RPS7, FGG, GATA6, DIMT1, TGM2, FLOT1, MMP9, IL10RA, VPS35L, SPHK1, AXL, IL6R, ITGB8, RORA, GAS1, CCL20, KIF1B, FUT8, SOD3, RASSF1, ANK3, SATB2, PON1, NPAS3, FZD3, TNFSF12, ULK1, OTUD7B, AKT2, MAP3K9, HAS2, PGR, LLGL1, EZH2, GPC3, MECP2, MAPK7, KDM2B, MAP3K7, CYBB, FZD6, DDIT4, NR5A2, NCOR1, INPP5J, PLAT, SRSF1, RORC, CDKN2C, KIF23, GSTP1, CAMK2D, HDAC4, LTF, CADM1, PTPRF, TNFSF11, COL3A1, RDX, HOXB7, MTPN, DLL4, PIK3CA, HDAC9, UBE2A, WASF3, TPM1, BCL10, P4HB, TCF3, CXCR4, APOE, FMR1, HOXD8, ROS1, CCDC88A, SMAD3, RB1CC1, BMPR2, JARID2, ATP5F1B, BMP2, CARM1, SNX6, CPEB4, PHLPP1, TAB2, PTCH1, SKP2, TTK, MTSS1, GNAI3, ZEB1, JPH2, PAK2, PTPN1, HMGB1, SLC6A4, PRKAB1, ELN, EPAS1, ZFP36, MAP3K5, GPD1, SPARC, TAP1, RASGRP1, KDM5B, WNK1, CDK1, PDLIM7, MYC, DAXX, CCNT2, SPAG9, CNR1, MTA1, ERBB3, KIDINS220, PTGER4, CRTC1, HRAS, NOS3, ARHGAP5, ITGB3, PRKAA1, IGF2, AKT3, CIT, COL5A2, RAB5B, CDKN1C, DERL1, LRP6, IGF1R, ADAM9, NFIB, PPP2R5E, VEGFA, PKD2, CCNL1, FASLG, DOCK7, MRE11, IKBKB, IRF9, CTCF, LRP1, CLDN10, ATF4, PER1, NR1I2, IGFBP5, HOXA7, SOD2, SOD1, PRDX6, TUSC2, PROX1, GNG13, BCAR1, MAPK9, CTNNB1, SPRED1, NANOG, HDAC8, CEBPB, CPT1A, CPEB2, ARF4, CD68, FSCN1, L1CAM, IGF1, TYMS, S100A8, LDLR, BMI1, PARD6A, SEMA4D, MAFB, ARID1A, SPI1, RAB10, CXCL10, EDN1, MCL1, IL1B, NEDD4L, SREBF1, SPRY1, PRKCE, CARD11, ANXA1, ARHGEF2, EGFR, DAB2, NDST1, IL17A, MYH9, PLS1, MBD2, IKBKE, GPS1, ITGA6, OXTR, PRDM1, ERBIN, DNMT3A, TMEM64, E2F6, HNRNPD, TGFB3, HOXA1, INHBB, PIK3CD, RPS6KA4, UBE2N, ATG4C, PDGFRA, TP73, RAD50, CEACAM6, CLU, MYB, HMOX1, LAMC2, APC, MAP3K1, CDH1, APOA5, KLHL20, VPS4B, JAK1, CDKN2B, SNX19, BTRC, BIK, MEIS1, AURKB, TRIB2, SDC1, PLK1, KCNH1, HSPB2, TSHZ3, HDAC6, KRT5, KAT2B, E2F3, RAP1B, MEF2A, SOCS3, KLB, PDCD4, BMPR1B, BGLAP, PBX1, PTPN2, PALS1, CASP3, PKN2, ATM, PLOD3, CCND3, ID1, NEFL, MZF1, RHOC, KDM2A, RHOA, LRRFIP1, PLAUR

Column: mmc5.xlsx-TotalGO-Unnamed_13
Caption: Multimedia component 5
Genes (1062): PPP1R13B, BCL9, RASA1, FGFR2, KDR, CADM1, PA2G4, IRF1, ABCB9, ULK1, GDNF, HES1, EDN1, NODAL, DAPK2, TPM1, FGG, CCNE1, MALT1, CAMK2G, CDC42, BAX, ATXN1, MFN2, ATAD2, TGFA, ARF4, BMP2, GATA6, BGLAP, PKNOX1, FASN, PRKD1, PDCD4, LGR4, HOXA7, ATF3, NOS3, MEOX2, MAPK1, CDK4, TRAF6, CASP3, CHGA, BNIP2, NCOA3, CARD10, MAP3K10, PAK2, PIEZO1, RHOA, GPD1L, YAP1, NR5A2, GAPDH, CDK19, GSK3B, PTPN14, GPM6B, SHC1, MRE11, TIMP3, NR3C1, DVL1, DEFB1, QKI, IL6R, ANK3, CYBB, CD68, IRS2, MMP11, RBBP8, SRF, BCL2L11, IL18, RUNX3, NFAT5, HNRNPU, GPNMB, RNASEL, SPRY2, FOXP3, NOTCH3, SLC5A5, NEO1, EIF2S1, ARID2, ACTB, CCL1, STUB1, PIK3R1, GOLT1B, CCN1, ING5, CACNB3, VCAN, ABL1, UBQLN1, TBK1, ACTG1, PER1, NAV3, NET1, ADCY6, IL6, SPHK1, TET1, FGF8, DAPK1, RCOR1, PRDX1, CNR1, SOD2, IRF7, STK4, NAIP, CD40, MAGI2, LTF, WEE1, EI24, NCAPG, SOX2, CD93, SDC4, SNX6, TDG, CRKL, MMP24, FOSL1, PKN2, KLF4, HOXB8, NANOG, KEAP1, MAP2K7, DLL4, BIRC7, GAS1, GNAI2, VAMP2, SELE, PIKFYVE, MZF1, ACSL4, RAB10, CREB1, HOXB7, MTA2, CYP11B2, BSG, MAP2K3, BMP1, MSH3, PTPN11, CDK2, GPC3, SIRT2, SFPQ, RAB12, HK2, SOCS1, CDC7, TNFAIP3, TP53, ACKR3, JARID2, TNFRSF12A, MTSS1, PIK3R2, HOXD8, ANXA1, NAMPT, FCGR2B, TRIP13, SLCO1B1, HMGB1, SFRP2, RAD50, PLOD3, TFPI2, RRAS2, BMAL1, ARID3A, PSMA3, PLXNC1, MAOA, APC, SERPINB9, RNF2, IGFBP5, AURKB, BECN1, INPP5D, TBXT, RPL11, ATP5F1B, NR1I2, SUFU, SMAD5, CCNA2, CAV1, EGLN3, IRF4, SOCS4, ERBB3, PRKAR1A, N4BP1, IL12RB2, MMP15, LIN28A, NKX3-1, RB1, TOPORS, TNFSF13, CEMIP2, ANK2, MNT, TLR4, MCM2, SMAD4, PRKACB, DICER1, PADI2, SLIT3, TLR3, AMOT, ROCK1, TRADD, MYH2, INPP4B, CLDN1, HMGA1, SPDEF, MLH1, ECM1, SPRY1, RUNX2, CYP2J2, CACNA1C, RAB5A, BIRC5, TXN2, ABCC2, HAS2, HBP1, PPARGC1A, MTTP, TICAM1, USP18, RAC1, CDK6, BIK, HNRNPD, ADAR, AR, REV1, TNFRSF10B, P2RX5, BCL2L2, IL13, ID2, MAD2L1, NFYC, RHOB, MDM2, TACC3, CSF1, RXRA, CTNNB1, TBX21, PRKDC, TP63, PIK3CA, CYP19A1, IRAK1, PIK3CG, AGTR1, ILF2, ITGA9, MYB, TIAM1, EYA1, SETDB1, ACVR1, RBL2, BTRC, BRCA1, JAK2, RPS6KA4, HMOX1, CCN5, ZEB1, RECK, MET, KCNN4, TLR7, TCF7L1, RAP1B, EPHA5, LRP6, HECW2, SPAG9, RAB13, TRIM11, ICAM1, DUSP10, IGFBP2, MAP3K7, PROX1, IKBKB, PRKCH, AGO2, IFNB1, AIP, SOX5, NLRC5, PITX1, DNMT3B, ETS2, FZD5, HOXB3, CTNND1, DLC1, RUNX1, STAT3, CCNG1, ABCC1, TBPL1, PDGFRB, GRB2, PCBP2, SULT2A1, BCAR1, USF2, PBX3, TNS1, PTPRO, TAB3, EIF4G1, DRD1, IL12A, DND1, JAZF1, ITGB8, CEP41, COPS8, CCL5, BMPR2, P4HB, LRRFIP1, KSR1, UBE2A, FOXQ1, LPL, MMP14, APOB, MSH2, PPM1D, BTK, XRCC2, UHRF1, SPP1, MYO1D, VEGFA, JADE1, HSPA4, BCL2, BRCA2, IKBKE, PCNA, TGFBR3, ARHGAP26, MT-CO2, CYP8B1, IFT88, VPS18, TIMP2, GRB10, EIF4A1, SLC2A3, BMPR1A, TSHZ3, IL11, HLA-G, WT1, RAP2A, SFRP4, FKBP1B, GREM1, PPP1R10, ERBIN, MTOR, KIDINS220, CEACAM6, USP14, NTF3, PTPN2, DOCK5, HOXC13, KLHL20, PSMD10, UGT2B15, LAMC1, EGFR, IL1B, ITGB3, MMP2, PDE4B, MYC, KIF23, PTK2B, SOD3, ANAPC1, MCM3, PTHLH, NPC1, KLF15, LHCGR, ABCB11, HMGB2, POLD1, SLC6A3, ATG7, MAZ, AKT1, HDAC6, ASZ1, DERL1, KRAS, NMI, TFEB, CLOCK, SUZ12, TIMP1, ANO1, APOE, ARPC3, ATG12, SRC, DAB2, SLC11A2, BCL2L1, BMPR1B, NR4A3, MTHFR, SMC1A, LIN7C, NNAT, LIMK1, ERN1, BMI1, MYH9, FRZB, ACLY, NCOR1, ELF4, FASLG, HMGXB4, PTTG1, MSMO1, MCAM, MAP4K4, HRAS, ACVR1B, GNAI1, PRKG1, MAPK7, DIMT1, AGO1, POU2F1, FLOT1, PAX6, RBL1, TRAF4, HIF1AN, KCNH1, YWHAG, CXCL12, MSC, LEF1, LIN28B, PPIB, ELMO2, TRAF2, ARHGEF2, CLDN18, SALL4, ARHGAP12, FSCN1, HNRNPA1, SLC7A5, RBFOX2, IGF1R, CLCN3, AXL, PDGFB, HMGCR, PLAG1, CXCL10, CASR, SYNCRIP, ANG, PPM1A, ELAVL1, DTL, KDM4B, GSTP1, STMN1, HOXA1, SYK, NOTCH1, CCNA1, SP1, PKD2, FGF2, ADCY9, MSH6, ATG5, LASP1, MAPK9, ATF4, MEIS1, PDGFC, TNFSF12, TRIB2, GRN, SPI1, ITGA6, NID1, NPNT, OSBPL6, IL17A, MMP16, CDK1, ARHGEF19, CCL2, PRKCB, CCND1, SIX2, PDGFA, LIF, BCL10, IRS1, MAP3K5, AXIN2, NEDD4L, MEN1, PCGF2, NFIA, EP300, SMARCC1, DYRK1A, MMP7, AKT2, TJP1, PRDX6, CCL22, IGFBP3, FANCA, APOA5, RAD21, TFAP2A, HDAC2, EEF2K, FLI1, RDH10, COL4A1, CASP7, DNMT3A, MMP1, TNFSF10, ACTR2, PGRMC1, DDIT4, CREB5, JAG1, TAF5L, TNFSF11, MYLK, STAT5A, SDC1, TTF1, OLFM4, TBXA2R, PHLPP1, RORC, XRCC5, THRB, NOD2, SMO, RET, TTK, MARF1, S100A9, ARNT, EGF, NOTCH2, TRIM71, CYP7A1, TOB2, WNT10A, APOC3, S1PR1, MAPK3, CDC34, FADD, NTRK2, BCL2L10, VPS35L, STAT6, HDAC8, TP53BP2, KDM6B, PLK1, NRF1, TSG101, SDCBP, SH3GL2, CDH1, SNCA, MMP3, TAF10, POMC, RAD51, CCND2, CXCR4, WNT3A, SMAD3, RRAS, ANGPTL4, VPS4B, CD274, IQGAP1, PIK3CD, KDM2B, SKP2, NEFL, CDKN2A, TWIST1, SCARB1, CD44, ATG4C, PARD6A, PAX8, CCNT1, JUNB, DOCK1, SOX9, TGFB3, BMP6, SIRT1, SYT1, PTGER4, TAX1BP1, TFRC, TNFRSF11A, TUSC2, CACNB2, RBBP4, SOCS6, CREG1, ITCH, LRRC59, NFKBIA, TNFAIP1, TERT, WNT4, MEF2C, SNAI2, CYP7B1, NR1H3, ARHGDIB, GLI1, PRKCZ, CCN2, PIK3CB, FOXG1, RDX, CPT1A, KPNA4, FGFR1, SETD2, SAP30L, CBL, EGR2, COL3A1, RICTOR, GMNN, UBE2I, DHFR, OLR1, CCL7, MTPN, HSPG2, BTG1, MAP3K12, HDAC4, TLR2, BID, IFNAR1, CEMIP, CLTC, MMP9, LAMC2, PTGS2, IL4, SKI, ABCA1, ZIC3, CCND3, RAB5B, CPEB1, CPEB3, TGIF2, NRAS, MTA1, INPP5J, TGFB1, NBN, LAMP1, TAB1, RTN4, PPP2R5E, PICALM, CORO1A, BCL3, ITGA5, ROBO1, TP53INP1, SET, CXCL8, BTG2, PCK1, PODXL, CBLB, BBC3, GSR, PPP1CC, PTPN1, PRKCD, ARHGAP5, SAMHD1, SMAD1, FOXO1, PRMT5, IGF2BP3, PTPRD, NTRK3, IL34, KIT, SNCG, ANXA2, LRP1, GATA3, AHR, HIF1A, FOXO3, MAPK13, PLAT, BNIP3L, PTX3, FOXC1, FOS, NFIB, PRDM1, CALCR, ZAP70, FBN1, CARD11, GPD1, DKK1, CHD4, ATG4B, DHX40, CPEB2, PTK2, DLL1, CCNT2, PEA15, INPP5F, IMPDH2, TGFBR2, CERS2, CCR1, ESR1, FMR1, CLU, TNIP2, UBE2N, FOXA1, NCOR2, TREM2, GLUL, TFPI, PIK3R3, KIF1B, CAMK2D, TCF21, HIPK1, SIRT6, SOX4, COMMD1, TP73, FGA, UCP2, PPP2R1B, IGF1, JCHAIN, RAD52, BCL6, CARM1, COL5A1, TNF, OXTR, SOCS2, NR4A2, STX1A, GDF5, ARL6IP5, KDM3A, KLF2, SMURF1, HOXC8, NR1H4, VCL, PGR, CDH5, VLDLR, CCRL2, CCNB1, DDAH1, SOX6, APP, MYD88, CRIM1, NF1, NOX4, CD24, ACVR1C, ITIH5, NASP, EFNA3, PLAU, FAS, DOCK3, RERE, PPP2R2A, BUB1, PURA, RELA, PAK1, SERPINE1, TGM2, PALS1, CDKN1A, DNMT1, IGF2BP1, PDIA3, EPAS1, CPEB4, INHBB, LOXL2, ADAM9, NFKBIB, WNK1, CHUK, ERBB4, RAF1, FGF7, GNG13, CHRM1, E2F3, ERBB2, ARL2, CCDC88A, YES1, STAT5B, RARB, YY1, GABARAPL1, THBS1, CCR6, GLI3, CXCR6, CXCR2, NUMB, FKBP5, SMAD2, MUC1, ENG, MPL, INPP4A, CDKN1B, FOXM1, GRIA2, MAPK14, ITPR1, RGS2, TYMS, DNAJC27, DOCK7, LGALS1, STK11, EED, KCNH2, GJA1, IFNG, SMAD7, RAB1A, EZH2, IGF2, ANKH, SIVA1, TGFB2, TRIB3, AGO4, RAB11FIP2, POU5F1, XBP1, SFRP1, LGALS9, RPS6KB1, TCF7, NFATC3, WWC1, VDAC1, REL, G6PC1, PHC2, RHEB, HDAC1, SOD1, RAN, ERCC8, COL1A2, POU4F2, BNIP3, BMF, STC2, LRIG1, WNT7A, FOXP1, TGFBR1, PSME3, IL33R, VHL, SLC1A1, UBR5, CTCF, HOXA5, PEBP1, JAK3, ELN, TNKS2, MAP3K8, PON1, OTUD7B, SEMA4D, TCF3, PKD1, NR2E1, CAB39, RAB11FIP1, DKK3, ANLN, NCKAP1, COL10A1, EEF1A2, JUND, PIAS1, SPRED1, HPSE, RAB27A, PSIP1, HOXB5, E2F1, BMP7, MYLIP, POR, ITGB1, PRKAA1, KLB, FGB, IL10, AKT3, MAP2K1, SMARCA4, COL1A1, RAPGEF2, PCBP1, LAMTOR5, CDH2, COPS6, MYL9, SPARC, ATR, SNAI1, RHOC, ATM, HNRNPK, CEBPB, PAM, MASTL, IRF5, WNT1, ALDH5A1, SOX7, CASP8, DUSP1, EHD2, SNAP25, PRKAB1, PSAP, TICAM2, CDKN2C, HMGA2, MAPK8, TRIM24, RCAN1, SRSF1, KMT5A, E2F5, PIK3C2A, RASGRP1, MAP3K14, PTCH1, ID1, STAT1, SREBF1, PTEN, COL5A3, KDM5B, PDGFRA, PPARA, PPIF, DNM1L, RORA, LDLR, MIF, SATB2, JUN, NFKB1, HSPA1B, TERF1, REST, TGIF1, DMD, TNK2, CSF1R, PRKCE, CYLD, JAK1, KAT2B, FBXW7, ATG2B, MEF2A, FOXO4, PPARG, FZD6, CBX7
